Paper: PMC3114745
Gene lists read by software from the paper's tables and supplementary files (Rummagene). Names were converted to human gene symbols, whatever the organism studied; row order is not kept.

Column: 1471-2105-12-146.nxml--Gene_Symbol
Caption: When Weir et al. [**2**]  Clusters with focal aberrations in lung cancerMBIP,NKX2-1KRASSS18EGFRSMAD7 ‡MDM2 †CCNE1 †CCND1ERBB2FGFR1FGF10 ‡VEGFACDKN2A
Genes (8): CCND1 CDKN2A EGFR ERBB2 FGFR1 KRAS SS18 VEGFA
